Paper: PMC7413518
Gene lists read by software from the paper's tables and supplementary files (Rummagene). Names were converted to human gene symbols, whatever the organism studied; row order is not kept.

Column: pone.0236283.s007.docx-0-Assay
Caption: genes and a subnetwork containing 30 of the input genes identified (Fig 2 and **S5 Table**)  Cohort 1: Nomenclature of significant proteins and genes identified using bioinformatics.(DOCX)  Click here for additional data file
Genes (21): APP AXL CCL5 CD27 CD40 CD93 CDH13 CFHR1 CLU COMP GDF15 IGFBP4 IGFBP6 IL1RN MMP10 MMP7 MMP9 SPINK1 TFF3 THBS4 TIMP1

Column: pone.0236283.s007.docx-0-Gene
Genes (41): APP AXL BGLAP CCL4 CCL5 CD27 CD40 CD93 CDH13 CFHR1 CLU COL18A1 COL4A1 COL4A2 COL4A3 COL4A4 COL4A5 COL4A6 COMP GDF15 GLO1 HPN IGFBP4 IL1B IL1R1 IL2RA ITLN1 MMP10 MMP7 MMP9 NRCAM PLAT PON1 PTX3 SPINK1 SPP1 TFF3 THBD THBS4 TIMP1 TNFSF13B
